Paper: PMC3230300
Source: Rummagene, which extracts columns of genes from supplementary tables. Genes are given as human symbols even where the study used another organism, and not in the table's order.

Column: v1.xml-Table_1-Mucin_genes_investigated
Genes (6): MUC1, MUC16, MUC2, MUC4, MUC5B, MUC6
